Paper: PMC11424462
Source: Rummagene, which extracts columns of genes from supplementary tables. Genes are given as human symbols even where the study used another organism, and not in the table's order.

Column: Table2.xlsx-Sheet1-Supplementary_Table_S2_The_Primers_of_genes
Genes (5): CXCR4 ANGPTL4 N4BP3 HSD17B2 TIMP3

Column: Table3.xlsx-Sheet1-Supplementary_Table_S3_Top_10_differential_mRNAs_between_HAPE_patients_and_controls
Genes (9): RGPD6 F8A3 WFDC1 CCL3L1 RPL17 CCL3L3 XKR7 KIR2DS3 LHX1

Column: Table3.xlsx-Sheet1-Unnamed_3
Genes (10): C20orf202 RBM14-RBM4 CTSV GPRASP3 GATA6 UBD UBQLN3 JMJD7-PLA2G4B SLC44A5 CACNG8

Column: Table5.xlsx-Sheet1-Unnamed_6
Genes (19): NFATC2 ESYT2 KRIT1 WDR37 PRUNE1 CNTRL PRR12 TRERF1 EZH1 TUT4 AUTS2 CRPPA ADCY9 ACSF3 SLFN11 SEC63 TMEM245 STAG1 DCUN1D4

Column: Table7.xlsx-Sheet1-Unnamed_1
Genes (10): PFKM RPS27 RGS6 CDC25B VTI1A MBD1 EEF1AKMT1 POU6F1 SYTL2 TPM1

Column: Table12.xlsx-Sheet1-Unnamed_3
Genes (155): SLC25A39 PER1 CNPPD1 BCL6 SHARPIN SPTLC2 TSC22D3 ASPH NLRP6 BASP1 PPOX LRRC75A SLC11A1 C3orf62 ZSCAN10 GDE1 PLBD1 VMP1 FKBP5 RUNDC3A CLK3 ELANE LINGO3 DUSP1 ZFAND4 GZMM PLXDC1 ACSL6 OSBP2 H2BC18 SPC24 SYTL2 CA1 LRP10 ALOX15B IL2RB ZNF30 GYPA PLIN4 B4GALT3 SMPD3 SLA ARHGEF17 MAP2K2 PZP MAN2A2 TGFA HBB GYPB SLC2A3 REM2 LIN7A BDNF PPP1CB UBXN6 ABTB1 UBB ABCB6 YPEL3 NUDT16 KIF27 TREML2 SIAH2 DAAM2 TARP CEBPB H2BC4 CA2 PLIN5 SH3GL1 ENPP5 TPST1 CSGALNACT1 GRAPL TMC5 CD177 TPT1 CNTNAP3 POLE2 PRSS36 PARVA TP53I11 ST6GALNAC4 PIGL IRF2BPL NQO2 KIAA0825 H3C14 RAP1GAP LILRA6 CHI3L1 HORMAD1 LMTK1 RETREG2 CLEC5A RAB3IL1 MAF1 SKAP1 IL1RAP DHRS3 YBX3 PBX1 FTH1 SLC4A1 PRR7 AQP9 DNAJB2 SLC25A37 ACSL1 A2M REPS2 PGS1 RFX2 STIL NCALD PGM5 IHO1 ROPN1L SERPINA1 CEACAM4 JDP2 PTGES3 IRS2 ATG9A B4GALT5 UBE2M TLR5 DHRS13 ATP5F1B PISD NFKBIA DNAAF11 PRCD POC1B H2BC6 KANK2 ST6GALNAC3 NR2C2AP LGALSL AGAP1 ADCY4 MARCHF8 CDC34 SPECC1 SIDT1 TAL1 PGGHG ANKRD36B ACOX1 SORT1 TLR2 MX1 PHC2 HAUS4 GYPE

Column: Table13.xlsx-Sheet1-Unnamed_3
Genes (17): POP7 CCNDBP1 NTAQ1 PTPRS GPR27 TANGO2 ARHGEF17 SPEG GFUS RNF123 GCAT LYPD8 PRXL2A COLEC11 NDUFA2 FIS1 CLK3
